Paper: PMC12535762
Gene lists read by software from the paper's tables and supplementary files (Rummagene). Names were converted to human gene symbols, whatever the organism studied; row order is not kept.

Column: aa-25-1535-file002_afaf303.pdf-1-S34
Genes (5): FAU, HTR1E, RPS27, RPS28, RPS29

Column: aa-25-1535-file002_afaf303.pdf-2-S26
Genes (5): RPS20, RPS21, RPS23, RPS24, RPS25
